Paper: PMC6057103
Source: Rummagene, which extracts columns of genes from supplementary tables. Genes are given as human symbols even where the study used another organism, and not in the table's order.

Column: 12881_2018_646_MOESM1_ESM.xlsx-949_variants-gene
Caption: variants were identified across protein-coding exons, UTRs, splice sites and flanking introns (Additional file **1**)  Table S1. Variant data – Data related to Whole Exome Sequencing (WES). (XLSX 274 kb)
Genes (747): A2ML1, AASDHPPT, ABCA12, ABCA7, ABCA9, ABCB6, ABCB8, ABCC3, ABCC8, ABHD17A, ABHD4, ABLIM1, ACAN, ACSF2, ACTR1B, ADAMTS13, ADAMTS15, ADAMTS6, ADD2, ADGRA2, ADGRB1, ADGRL2, ADRA1A, AGBL2, AHSG, ALAS2, ALDH1A2, ALDH4A1, ALK, AMDHD1, AMFR, AMPD2, ANGPT4, ANKLE1, ANKRD13D, ANKRD24, ANKRD26, ANKRD6, ANKS3, AOPEP, AP5Z1, APBB1IP, APLNR, APP, AQP7, AR, ARFGEF3, ARHGAP28, ARHGAP33, ARHGAP4, ARHGEF17, ARRB2, ARRDC5, ART1, ART5, ASB18, ASPSCR1, ASRGL1, ASTN1, ATG16L1, ATG2A, ATG4B, ATM, ATN1, ATP13A1, ATP2A3, ATP5MC3, ATP6V1G1, B4GALNT4, BAD, BAIAP2L1, BAIAP2L2, BAIAP3, BASP1, BCKDHA, BCO2, BCORL1, BICRA, BIRC7, BMX, BPIFB1, BTNL2, BZW2, C11orf24, C14orf180, C1GALT1C1, C1QTNF2, C1RL, C6orf136, C6orf89, CA10, CA2, CAB39L, CACNA1B, CACNA1C, CACNA1E, CACNA1F, CACNA2D1, CALD1, CAMK1, CAMK2A, CAMTA1, CARMIL1, CASP3, CBFA2T2, CCDC14, CCDC170, CCDC24, CCDC40, CCDC62, CCDC82, CCNL2, CCNT1, CDA, CDC42BPA, CDCP1, CDCP2, CDH1, CDHR3, CDT1, CEACAM16, CELF4, CENPU, CEP135, CEP41, CFAP46, CFAP90, CFAP97D1, CHKA, CHRND, CHRNG, CIRSR, CLASRP, CLPTM1, CLSPN, CLSTN1, CLSTN2, CLTC, CNN1, CNRIP1, CNTN2, COA4, COA8, COASY, COL11A1, COL15A1, COL17A1, COL21A1, COL23A1, COL24A1, COL4A1, COL4A2, COL4A5, COL4A6, COL9A3, COLQ, COMTD1, COPS6, CPA3, CPA6, CPNE5, CPNE7, CPZ, CR2, CRELD1, CRTC3, CTNND2, CTSE, CTSV, CUX1, CYB561, CYBC1, CYP21A2, CYP2C19, DAG1, DCDC2B, DCTN5, DDR1, DDX27, DDX3X, DENND11, DENND2A, DENND3, DENND6B, DEPDC5, DHX16, DIAPH1, DIMT1, DIP2A, DISP2, DLL3, DMTN, DNAH11, DNAH6, DNAH8, DNAI1, DNAJB12, DNMBP, DOCK5, DOCK9, DOK6, DPH1, DPP8, DRGX, DTHD1, DTNA, DTNBP1, DUOX1, DZANK1, EAF2, EDAR, EFCAB5, EFHC2, EFR3A, EID2, EIF4ENIF1, EIF4G1, EIF4G3, ENO4, ENTPD4, EPHA6, EPHX4, EPS15, ERBB2, ERGIC1, ERICH6, ERMP1, EXD3, EXOC5, EXPH5, F5, FAAH2, FAM13B, FAM149A, FAM167B, FANCA, FANCC, FAT2, FBRSL1, FCER2, FCHSD2, FEV, FGD5, FHL1, FIGLA, FNDC3B, FOCAD, FOXL1, FOXP1, FOXR1, FREM1, FRMD1, FRMD3, FSCB, FSIP2, FURIN, GABBR1, GABRA2, GAL3ST4, GALC, GASK1A, GATA1, GCKR, GDF2, GEMIN2, GET4, GGT5, GIMAP4, GIT1, GLB1, GLDN, GLRA3, GLRX, GLYCTK, GNA14, GNPNAT1, GOLGA2, GOLGA6A, GOLGA7, GOLGA8H, GOLGA8M, GPATCH11, GPC3, GPLD1, GPR107, GRM6, GSTM3, GTPBP3, HAL, HAPLN2, HCAR1, HCN1, HDAC4, HDAC9, HDHD5, HEATR1, HECTD4, HERC4, HERC5, HEY2, HFM1, HGFAC, HLA-A, HLA-DQA1, HNF4G, HNRNPM, HNRNPUL1, IDI2, IFFO2, IFT140, IGDCC4, IGFALS, IL1R1, ILDR1, INHA, INO80, INSRR, INTS1, INTS3, IQCE, IQGAP3, IRAG1, IRX5, ITFG2, ITGA4, ITGB5, JCAD, JUP, KANK1, KBTBD12, KCNJ15, KDM4C, KDM5C, KDM5D, KDM6B, KDM8, KIF14, KIF16B, KIF1A, KIFBP, KLC3, KLF8, KLHDC4, KLHL18, KLHL36, KLHL41, KNL1, KRI1, L1CAM, LAMA4, LBP, LDB3, LGMN, LILRB5, LMTK2, LONP1, LPCAT3, LRP3, LRP4, LRP5, LRRC49, LRRFIP1, LRRIQ1, LRRK2, LRTM3, LTBP2, MACF1, MAGEL2, MAN2B1, MAP2, MAP3K15, MAPK14, MAPK15, MAPK8IP2, MAS1L, MASP2, MATR3, MBTPS1, MCF2L, MCM3AP, MCM6, MEGF11, MEI1, MEIOC, MEIS2, MEX3C, MGP, MINPP1, MLN, MMP2, MMP20, MMRN2, MRC2, MS4A5, MS4A6E, MTIF3, MTMR14, MUC19, MUC4, MVB12B, MYBBP1A, MYBPH, MYEF2, MYH2, MYL11, MYLK3, MYO15A, MYO1A, MYO1G, MYO9B, MYOM3, NAALAD2, NABP1, NBAS, NBPF9, NCKAP1, NDOR1, NEBL, NFASC, NKAIN2, NKAP, NLRC5, NLRP2, NOC2L, NOP14, NOTCH1, NOTCH4, NPC1, NPHP4, NPR1, NRAP, NRP2, NRXN2, NSMF, NUDT13, NUP98, NWD2, OBSCN, OGFOD3, OPLAH, OR10K1, OR51F2, OR51V1, OR5AR1, ORC3, OSBP, OSBPL3, OTOF, OTUD7B, OXA1L, P3H4, PALM3, PAPLN, PAPOLA, PCDH15, PCDH18, PCDH20, PCDHB8, PCDHB9, PDCD1LG2, PDE4D, PDHA1, PDIA2, PEF1, PELI3, PER2, PEX11G, PFKFB1, PFKM, PGAP1, PHACTR2, PHC2, PHF1, PHYHD1, PIBF1, PIEZO2, PIGG, PIK3C2B, PIK3CD, PIKFYVE, PITPNA, PITPNM2, PIWIL1, PKD1L2, PKD1L3, PKHD1, PKHD1L1, PLAAT1, PLCD1, PLCH2, PLEC, PLEKHG3, PLEKHG4B, PLEKHM1, PLVAP, PLXNA3, PNP, POLQ, POM121L12, PON3, POP1, POR, POTEH, POTEJ, PPFIBP2, PPM1J, PPP1R12B, PPP1R15A, PPP1R16A, PPP2R1A, PPT1, PRAMEF1, PREX1, PRMT2, PROC, PRPF31, PRRT4, PRRX2, PRSS56, PSMB9, PTBP2, PTPRB, QRICH2, RAD21, RANBP6, RARS2, RASL10B, RASSF5, RBM19, RBM5, RECK, REG1B, RELCH, RESP18, RFTN2, RGCC, RHOBTB3, RHOT2, RIN1, RNASEL, RNF123, ROBO1, ROBO2, ROBO3, ROGDI, RPL31, RRP8, RUSF1, RYR3, SALL3, SAMD1, SAMD11, SAMD3, SASH1, SBNO2, SCN7A, SCRN3, SCRT2, SDAD1, SDR42E1, SEC14L1, SEC14L2, SEC14L5, SECISBP2L, SEMA3B, SEMA3G, SERINC2, SERPINA7, SERPINE2, SFMBT1, SFTPB, SGIP1, SGO2, SGSM1, SH2D7, SH3PXD2A, SHPRH, SHROOM2, SKAP2, SLC11A1, SLC12A3, SLC12A8, SLC16A2, SLC22A31, SLC25A13, SLC2A1, SLC2A11, SLC35B4, SLC35H1, SLC36A3, SLC37A1, SLC37A4, SLC38A10, SLC38A9, SLC41A2, SLC43A2, SLC45A4, SLC46A1, SLC7A1, SLC7A2, SLC9A7, SMAP1, SMARCA1, SNED1, SNRK, SNRPB2, SOAT1, SORBS2, SP110, SPATA31C2, SPHKAP, SPI1, SPINK5, SPMAP2, SPRYD3, SPTBN2, SSTR5, ST6GALNAC4, STAB2, STARD13, STK25, STK38L, STRIP2, STRN3, STX6, SUCLG2, SUN1, SUPT20H, SVIL, SYNC, SYNE3, SYNPO2L, TAB3, TADA3, TAF4, TAP1, TAP2, TAS2R7, TASOR, TBC1D13, TBX21, TECPR2, TET3, TFF1, TG, TGFA, THNSL2, THUMPD3, TKFC, TM9SF2, TMC3, TMC6, TMCC3, TMEM202, TMEM210, TMEM219, TMEM39B, TMPRSS15, TMT1A, TNFSF10, TNK1, TNS1, TNS2, TRAF2, TRDN, TRIM48, TRIM8, TRIOBP, TRMU, TRPC6, TRPM6, TRPV1, TRRAP, TSEN2, TSPAN33, TTC12, TTN, TUBB6, TUSC2, TUT4, TXNDC16, TXNRD1, UBAP1L, UBAP2, UBE2J2, UBR1, UNC45B, UNC5C, URB1, USHBP1, USP31, USP4, USP40, USP50, VANGL1, VAV2, VPS13A, VPS33B, VPS39, VPS52, VWA3B, WAPL, WASHC4, WDHD1, WDR1, WDR46, WDR91, WDR97, WNK1, WNK2, WTAP, WWC2, WWOX, XIRP1, XIRP2, XPO5, YIF1B, ZBTB47, ZBTB48, ZC2HC1B, ZC3H12D, ZC3H14, ZC3H6, ZCWPW1, ZFAND2A, ZFC3H1, ZFP3, ZIC5, ZNF16, ZNF202, ZNF219, ZNF324, ZNF407, ZNF44, ZNF497, ZNF532, ZNF594, ZNF598, ZNF717, ZNF732, ZNF787, ZNF836, ZNF860, ZRANB3, ZSCAN30, ZSWIM4, ZW10

Column: 12881_2018_646_MOESM1_ESM.xlsx-180_Hom_cHet-gene
Genes (105): ABCA7, ADAMTS6, AGBL2, APLNR, AR, ARHGAP4, BAIAP2L2, BCORL1, BMX, C1GALT1C1, C6orf136, CA2, CACNA1F, CAMTA1, CASP3, COL4A2, COL4A5, COL4A6, CTNND2, CYBC1, DDX3X, DENND3, DHX16, DIMT1, DNAH11, DUOX1, EFHC2, ERGIC1, FAAH2, FANCA, FAT2, FEV, FHL1, GABBR1, GPC3, HLA-A, HLA-DQA1, HNRNPM, INTS3, KDM5D, KLF8, KLHDC4, L1CAM, LAMA4, LPCAT3, LRP4, MAP3K15, MAS1L, MCM6, MUC19, MUC4, MYO1G, NKAP, NLRC5, NLRP2, OR5AR1, PCDHB8, PDE4D, PDHA1, PFKFB1, PHF1, PKD1L2, PKHD1L1, PLAAT1, PLXNA3, POTEH, POTEJ, PROC, PSMB9, PTBP2, RBM19, ROBO2, RYR3, SALL3, SAMD11, SBNO2, SECISBP2L, SERPINA7, SERPINE2, SHROOM2, SLC11A1, SLC16A2, SLC36A3, SLC45A4, SLC9A7, SMARCA1, SPI1, STRIP2, SYNE3, TAB3, TAP1, TAP2, THNSL2, THUMPD3, TNS1, TNS2, TRIM48, TRIOBP, VPS39, XIRP2, ZC3H6, ZFC3H1, ZNF324, ZNF497, ZRANB3

Column: 12881_2018_646_MOESM1_ESM.xlsx-44_Hom-not_X-gene
Genes (36): ABCA7, ADAMTS6, AGBL2, APLNR, C6orf136, CASP3, CYBC1, DHX16, DIMT1, DNAH11, FEV, GABBR1, HLA-A, HNRNPM, LRP4, MAS1L, MCM6, MUC19, MYO1G, NLRP2, OR5AR1, PDE4D, PHF1, PKHD1L1, POTEH, SALL3, SLC36A3, SLC45A4, SPI1, TAP1, TAP2, TRIM48, ZFC3H1, ZNF324, ZNF497, ZRANB3

Column: 12881_2018_646_MOESM1_ESM.xlsx-12_Hom_exonic-gene
Genes (11): ADAMTS6, APLNR, LRP4, MAS1L, MCM6, MUC19, OR5AR1, POTEH, SALL3, ZNF324, ZRANB3
